Gene lists read by software from the paper's tables and supplementary files (Rummagene). Names were converted to human gene symbols, whatever the organism studied; row order is not kept.

Genes (5): GRHL3 PDLIM5 SLC40A1 SYNM TNIP1
Column: NIHMS2206922-supplement-2.xlsx-S1_Network-Network_1; NIHMS2206922-supplement-2.xlsx-S1_Network-Network_2

Paper: PMC13584462
